Paper: PMC6298004
Gene lists read by software from the paper's tables and supplementary files (Rummagene). Names were converted to human gene symbols, whatever the organism studied; row order is not kept.

Column: 12865_2018_280_MOESM1_ESM.docx-0-Name
Caption: explored global antibody profiles in serum from AS patients using a protein microarray displaying **1**  Table S1. Targets of IgG antibodies in AS patients. (DOCX 16 kb)
Genes (55): LAT IL21R SNX1 SNX33 SIRT1 ST6GALNAC6 CNST EPB41 FAM131B UBE2R2 TCOF1 MUC15 PLEKHA8 DBN1 DPH2 CCDC83 PRR27 IBSP TBC1D9B PRKCZ VCY THUMPD1 TPM1 AKT2 ABI3BP R3HDM2 ATG16L1 VDAC1 UBE3A SNX16 GORASP2 RBPJ SPN ZNF207 MCFD2 HRAS MAPK11 GAB1 TPM2 GNA11 GNAS GET3 TXNDC2 TNK1 LRATD1 NINJ1 N4BP1 CCDC184 BRAT1 RTN4 IFI6 MAGEA9 ARMH4 HAUS6 ODAM

Column: 12865_2018_Article_280.nxml--Name
Caption: explored global antibody profiles in serum from AS patients using a protein microarray displaying **1**  Targets of IgG antibodies with 10-fold or greater in AS patientsSIRT1ATG16L1VCYUBE2R2PLEKHA8ZNF207MAPK11TNK1ND7SPNGORASP2IFI6GAB1RBPJTHUMPD1CCDC83CCDC184CNST
Genes (17): ATG16L1 IFI6 CNST SPN THUMPD1 TNK1 GORASP2 UBE2R2 ZNF207 MAPK11 CCDC83 RBPJ PLEKHA8 VCY GAB1 SIRT1 CCDC184
